Paper: PMC4817188
Source: Rummagene, which extracts columns of genes from supplementary tables. Genes are given as human symbols even where the study used another organism, and not in the table's order.

Column: zbc7608.nxml--Gene_symbol
Caption: hygromycin B (200 μg/ml). The sequences targeted for each gene have been listed in **Table 1**  shRNA-targeted sequences of the silenced proteins in this studyHOIL-1HOIPSHARPINTAK1MEKK3Atg3Caspase-8FADDRIP1
Genes (5): MAP3K3 RNF31 FADD SHARPIN RBCK1
